Paper: PMC12147246
Gene lists read by software from the paper's tables and supplementary files (Rummagene). Names were converted to human gene symbols, whatever the organism studied; row order is not kept.

Column: 13020_2025_Article_1137.nxml-Table_3-Name
Genes (16): AKT1, CTNNB1, CXCL8, EGFR, IFNG, IL10, IL1B, IL6, MAPK3, PIK3R1, PTPN11, SRC, STAT3, TLR4, TNF, TP53
